Gene lists read by software from the paper's tables and supplementary files (Rummagene). Names were converted to human gene symbols, whatever the organism studied; row order is not kept.

Genes (15): TRPM8 ACE CACNA1A DAO DBH SUGCT ESR1 MTHFR TGFBR2 DRD2 ANKK1 APOE LRP1 PRDM16 EDNRA
Column: 41598_2023_Article_45531.nxml--Gene
Caption: databases, co-expression, neighborhood, gene fusion, and co-occurrence were utilized. We found that there were **3**  Protein–Protein InteractionTNFAPOESLC6A4ACEMTHFRESR1DRD2EDNRAANKK1DBHLRP1PRDM16LTATGFBR2DAOTRPM8

Genes (16): LRP1 TNF ESR1 DRD2 LTA ACE EDNRA PRDM16 DBH APOE TRPM8 ANKK1 DAO MTHFR TGFBR2 SLC6A4
Column: 41598_2023_Article_45531.nxml--Gene_name_Node

Paper: PMC10625547
